Gene lists read by software from the paper's tables and supplementary files (Rummagene). Names were converted to human gene symbols, whatever the organism studied; row order is not kept.

Genes (221): ABCD1 ACAD9 ACVRL1 ADM ADRM1 ALG8 ANKRD55 AP1S1 ARHGEF16 ASCC1 ASPHD1 ATP6V1A AURKB BIRC5 C1QTNF5 C1R CA4 CABP1 CCDC174 CCL11 CCL2 CCL27 CD74 CDC20 CDC45 CDC6 CDK18 CENPM CH25H CHI3L1 CHTF18 CLDN6 CLEC3B CLP1 CSF3 CTDSP1 CTF1 DCUN1D3 DDOST DGAT1 DNAJC22 DPH5 E2F1 ELF3 EMID1 ENKD1 ENO2 ERP44 EXOC7 FAAH FABP2 FADD FADS2 FAM107A FAM3A FARSA FBP1 FBXO25 FGF11 FKBP8 FUNDC2 GCSH GDPGP1 GET4 GIGYF1 GJA4 GMFG GOT2 GPR37 GPR84 GRK6 GSC GTF2H2 H1-2 HAND1 HAUS5 HMG20B HMGA1 HSD17B1 HSPA14 IBSP ICOS IER5L IL1B IQGAP3 KCNE4 KCNK12 KIF2C KIFC1 KRT80 KYAT1 L3HYPDH LARS1 LIG1 LIM2 LIX1L MAPK3 MATCAP1 MBP MCM5 MEP1B MMP1 MMP13 MMP3 MMP9 MOCS1 MOSPD3 MPP2 MRPL33 MRPS5 MRPS6 MSC MT1A MT1E MT2A MTCH2 MYBL2 MYBPH MYOZ3 NADK2 NAPRT NCAPD2 NDNF NDRG2 NFE2 NHLRC3 NLRP3 NOC3L PCDHB11 PCOLCE PCTP PDE2A PDZD11 PFKL PHB1 PIP4P1 POC1A POLR1E POLR3D PSMD14 PTGR1 RAB37 RAD23B RBAK RDH5 REL REXO1 RHBG RHOH RND1 RNF19B RNMT RPL23A RPP30 RPRM RPS6KB2 RRAD S100A13 S100A9 SAP30L SAYSD1 SCNN1A SDS SELPLG SFRP1 SIGIRR SLC16A3 SLC22A31 SLC25A11 SLC26A8 SLC2A6 SLC37A2 SLC46A3 SLC67A1 SMAD6 SMG9 SNX11 SNX9 SOD2 SPARCL1 SPATA20 SPON2 SRD5A3 SRMS STAC STC1 SULT2B1 SUMO1 TAF11 TCN2 TDRD6 TDRKH THEM6 TIMM13 TIMM50 TLE5 TMBIM6 TMEM217 TMEM43 TMPPE TOM1 TOMM70 TOPAZ1 TP53I13 TPRG1 TRIM2 TSPAN2 TUBA1C UBE2L3 UNC93A VCP VEGFD VNN1 VPS26B VPS37B WDR12 WSB2 ZFAND2A ZFP64 ZNF322 ZNF771
Column: pone.0092447.s005.xlsx-UP-regulated-Unnamed_1
Caption: **Table S2**  List of up- and down-regulated genes. Each sheet contains up- and down-regulated genes separately that show at least 4 fold change in their expression.(XLSX)  Click here for additional data file

Genes (213): ACADL ACBD3 ACSL5 ADAMTS18 ADAMTS9 AGPAT5 AGR2 AKAP10 AMN ANTXR2 AQP11 ARID4A ARPP19 ARRDC5 ASIP ATG12 ATP5F1E ATP6V1B1 BBS5 CANX CDH18 CDK13 CDK5R1 CEP170 CITED1 CLIP1 CLVS2 COL15A1 COX15 COX7A2 CPNE3 CTNNA2 CTSC CYP51A1 DAB2 DCX DEGS2 DENND5B DHRS3 DNASE1L3 DTX1 DUSP19 DYNLT3 EFHD1 EIF2B3 EMC3 F5 FAN1 FGFR2 FMR1 GABRA1 GAN GDF9 GHITM GK GNB5 GPR75 GRIK2 GRPEL2 GSKIP GUCY2C HLF INTS8 ITGA2 ITIH4 JAM2 KANK4 KASH5 KATNAL2 KCNMB1 KIF9 KLHL27 KLHL42 KMT2E LAG3 LEPROT LETMD1 LPXN LRRC17 LRRC40 LRRC8D LYSMD4 LYVE1 MACF1 MAK16 MAP2 MCTP1 MDH2 ME2 MGAT4A MINDY4 MOCS3 MON1B MRPS10 MSN MTHFR NCBP2 NCKAP1L NEK8 NKAPL NKD1 NME5 NPHP3 NSUN5 OLFML1 OPN1SW OPRD1 ORMDL1 PAK5 PCGF3 PDE5A PEX3 PFKM PLN PLXNC1 PM20D2 PMPCB POLR2C POLR3A POU2AF1 POU2F1 PPM1D PPM1H PPP1CB PPP1R21 PRMT7 PRPS2 PSPC1 PTAR1 PTPRB PTPRZ1 RAB30 RABGGTB RBM20 REST RHOV RICTOR RIDA RIPOR2 RPL36 RPS15A RPS24 RTKN2 RYR1 SCN1A SCN8A SERPINB10 SFN SGMS1 SH3KBP1 SHC4 SLC1A4 SLC30A6 SLC30A7 SLC66A3 SLC71A1 SLIT2 SMG7 SORBS2 SPATS2L SPINK5 SSBP2 ST6GALNAC2 STK38L STK40 SUSD4 SYNC SYNJ2BP SYNPO2 TASOR TBC1D25 TBC1D4 TBCA TFPI TG TGFB2 TIMP3 TM2D1 TM2D2 TM7SF3 TMEM106B TMEM168 TMEM169 TMEM184A TMEM38B TMEM98 TMOD2 TNFRSF10D TNN TNNI3 TRIM9 TRMT6 TRPM8 TSC22D2 TTPAL TUBB TXNDC16 UBE2D1 UBE2G1 URI1 USP13 USP14 VPS41 WNT11 YPEL5 ZBTB21 ZBTB35 ZC3H7A ZNF197 ZNF391 ZNF527 ZNF639 ZNF644
Column: pone.0092447.s005.xlsx-Down-regulated-Unnamed_1

Paper: PMC3960249
